Paper: PMC9606675
Source: Rummagene, which extracts columns of genes from supplementary tables. Genes are given as human symbols even where the study used another organism, and not in the table's order.

Column: Table1.DOCX-0-Channel; fphar-13-1039412.nxml--Channel
Caption: Click here for additional data file
Genes (9): TRPA1 TRPM2 TRPM4 TRPM5 TRPM8 TRPV1 TRPV2 TRPV3 TRPV4

Column: Table1.DOCX-1-Channels_of_action; fphar-13-1039412.nxml--Channels_of_action
Caption: Click here for additional data file
Genes (8): TRPA1 TRPM2 TRPM4 TRPM5 TRPM8 TRPV1 TRPV2 TRPV4
